Paper: PMC11338522
Gene lists read by software from the paper's tables and supplementary files (Rummagene). Names were converted to human gene symbols, whatever the organism studied; row order is not kept.

Column: mmc2.xlsx-HEK293-gene_name
Genes (1251): IGHMBP2 NIFK ZFC3H1 DDX50 DDX52 RPL37A CDC73 PHGDH ETF1 EIF4A3 ATAD3B PABPN1 MRPL18 EDC4 PUM3 U2SURP XRN2 CUL3 EIF3F BPIFB1 RPS7 HNRNPK HSP90AB1 MRPL28 SCD MAGED2 NASP YME1L1 NOP2 RUVBL1 YTHDF2 EIF4A2 TMEM177 NUP43 AP2B1 LARP7 MRPS27 B3GALT6 DSG1 PDCD11 PHAX RPL35 DDX41 PWP1 SUGP2 TUBB4B NFX1 KIF18A THOC2 PLK1 EIF3K ELAVL2 SLC25A6 RPL26 TRO C12orf43 HSP90AA1 PIK3R4 HLCS KRT16 RPN1 RAN NOC3L LDHB KRT5 PTPMT1 GGH NOC4L EBNA1BP2 IDE ARCN1 DDX3X UBAP2 EMD KRT80 MCM5 LRRC59 ZBTB33 GANAB NUP188 DDX21 NOL11 ZNF629 VDAC2 RPL6 CPA4 FUS CSNK2A1 RBFOX2 LDHA FAM184B C18orf21 PGAM5 PYGL THRAP3 HSPB1 ASAH1 CHD4 MRPS2 RPP25 LSM12 EDC3 RBM34 SNRPD2 HACD3 YY1AP1 SMG6 HNRNPC PCBP2 RPL28 TBL2 EXOSC3 CPEB2 EIF4A1 DROSHA CHD1L RO60 NOA1 EIF4E2 RIOX2 BUB3 NCBP2 WFDC12 MCM3 H2BC12 WDR46 SLC25A17 NET1 SNRPE RBM3 SGPL1 RPP14 ZFP36L2 DDX56 EIF3G TRIM4 SEC63 TUT7 SLC25A5 RPS6 EIF3I ZC3H7B RPS27A PTDSS1 TRIP12 SNRPA1 SCGB1D1 SAP18 LMNB1 HJURP UXT POLR2B AGO2 LONP2 CCAR2 BLMH FXR2 AGK DCD KPNA1 TNRC6B ZNF512 POLR2E KIF2C SKP1 NCLN RCN2 FAM120C HCFC1 S100A9 HMMR LSM14A ECH1 UBTF ABCF1 HNRNPH3 MRM3 PLOD1 SRRT EIF2AK2 IGF2BP2 MAP4 RPF2 EIF5 ESCO2 CST6 RRP1 RPL13A GKAP1 DNAJC10 NEDD8 ZNF48 MCCC1 DDX39A DRG1 SF3B1 TWNK DDX1 RAE1 WDR3 LGALS7 MACROH2A1 HP DNAJC9 SUPT20H RPL18 SNRPB2 CCDC137 KLHL12 SNRPB EIF2B4 KRT6C EIF6 G3BP1 SRSF2 ILF2 ATP5PO MRPL11 AIFM1 RPS5 RPL23 RPS3A EXOSC10 ECT2 MCRIP2 CNOT12 SRP54 CDK9 PRPF8 ELOA H2AC4 MYO5A PFN1 SART1 MCCC2 SRSF3 TRMT10C GTF2H4 POLR3A YBX3 PABPC1 GTF2I NIP7 MRPL43 RECQL4 RRS1 BRAP CAPNS2 DHX30 SRP14 C11orf98 DDX49 CCDC86 PUSL1 GPATCH4 ILF3 CDC6 EDRF1 POP7 EIF3L NOP16 SRPRB TUBA1B IKBIP ZBTB11 EIF2B3 RPS12 DDX17 CP RTCB PIP5K1A PTBP1 USP7 SMC3 GAR1 PFDN5 IGF2BP3 EXD2 ZNF768 TIMM50 PELP1 RPS20 FLNA PBDC1 PNO1 RBMX NUDT16L1 ASPM NTPCR NHP2 MTREX TMA16 SLC25A3 DHX37 KHSRP SF3A2 ATP5F1B SERPINB4 EIF3B PRRC2B KRT6A DSP GC TTC5 TUBB CCDC47 SMC6 NCCRP1 LTF GTF2H2 GTF3C5 SRSF5 H1-2 MICU1 ASCC2 ATXN2L TJP2 EIF4G3 COPG2 SNU13 YWHAB MEPCE RPL27 CTNNB1 CHAF1B CCT5 CETN2 PURB SUPT16H EEF1D EEF1A2 AIMP2 BTF3 CAPRIN1 ACSL4 MRPL3 FLG TCOF1 HS2ST1 NCBP1 ACLY MRPS22 ARHGEF2 EIF3M IFRD2 MRPS17 RPL26L1 TIAL1 G3BP2 NPM1 KPRP CCT3 ATP1A1 SSRP1 IARS1 EIF1AY SNAPIN LCN1 MYH9 PSMA4 RBM6 SRBD1 DNAJC13 ALB DLD TIMM23 PPP2R1A PCCA URB2 NOLC1 PRPF19 PSMA5 UPF1 TADA3 NUP205 RPLP1 HSPBP1 FASN CDC5L CANX MYBBP1A LTV1 HSPA14 VIRMA SIX1 RBBP7 DHX57 MID1IP1 NAA40 NVL RPL23A RECQL HSPA9 HNRNPH2 MED23 SART3 RPL21 DDB1 KARS1 KRT17 FAR1 YWHAE RBM15 RPL7L1 C1orf122 RPS21 PSME3 LIN28B CKAP2 ASTE1 LARP1B PPARD BCCIP RPS17 CSDE1 RPS27L MAZ NKRF RBM28 TMPO GGCT TOMM7 GTF3C3 YWHAZ NME1 TRIM27 DARS1 TFB1M RPS9 RFC4 MRE11 DBT KRT1 SNRPA GNL3L ZNF668 GTPBP1 MRPL38 RPS3 PRPS2 HADHA LRPPRC SRSF9 PRSS1 EEF1G MAGOH HSD17B10 TRMT2A H1-10 MIF XRCC5 SERPINB3 AZGP1 POLR1E CGGBP1 AIMP1 HSPA4 SRP9 PARP1 POLRMT CHD1 RPL11 THAP11 CKAP5 HAL BCAS2 PUM2 BSN MOGS SCGB2A1 MKI67 RFC1 DNAJA2 THEM6 PRMT5 RBM4 SNW1 SRPRA NPLOC4 HEATR1 IPO5 SNRPF SYPL1 RPA1 KRT13 COPA AFF4 RPS28 RPL39 TSLIG3A MTHFD1 GTPBP4 HNRNPAB YTHDF1 PCBP1 C1orf35 DNAJC2 GFPT1 RPS13 ZCCHC3 PGAM2 TBL3 ATXN2 RPS15 PRC1 TDRD3 DDX20 ISG20L2 NOP58 SF3B2 PRPF6 PRRC2C HNRNPUL2 MYO1B FAM193A SHANK1 SCAPER RPS2 RPS26 ATP5F1A WDR82 MAP4K4 MRPS25 TMCO1 YBX1 PIP HMGN1 DIS3 KIF1A CCT6A SRSF11 JPH1 VCP CASP14 RBMS1 POLR2H SND1 GNL2 RPL36 MRGBP TOP1 HSP90B1 TCP1 DDX27 NAA15 DIMT1 DNAJC19 MRPL12 COIL EIF4E SBSN SFPQ RRP1B PUM1 RANBP2 DZIP3 SERPINA12 TRIM28 NUSAP1 CUL1 ABCD3 SLC16A1 SSR1 UTP23 DDX10 FXR1 NOP53 RPP25L AQR THOC3 PUF60 TRIP4 ELL PPP1CC RRP7A ALKBH5 DNAJC7 HSD17B12 SRP68 TARBP2 RARS1 RBM8A GTF3C1 NAT10 USP10 PSMA6 RANGAP1 C8orf33 DHX15 HNRNPD PSMC5 SNRNP70 HRNR MRPS26 RPL17 PRRC2A SRSF6 ARL6IP4 CDK1 RPLP0 SDAD1 MOV10 SPTY2D1 KLK7 PPP1R10 TNRC6A TAF5L LARP4 DDX51 RPS18 PAF1 FAM193B POLR1G TEX10 WDR11 KIF22 EXOSC8 CHTOP SERPINA1 MTDH TGM3 HSPA5 SLC25A4 ZSCAN26 CDCA8 DDX23 KIF5C CASC3 TUFM DHX33 NKX3-1 CEBPZ DNAJA1 MYO9B PHB2 RPS4X RACK1 WDR33 QPCTL BCAP31 KIF16B PFDN2 ZNF106 HELZ PRDX1 NUBPL ASPH ZFR PSMA7 CBX5 CSN2 CBX3 IK ATP5F1C RCL1 FTSJ3 BRIX1 BAZ1A DDX55 ZNF598 SRP72 DDX47 KRT9 RNF2 CTSB POLR1B KPNA2 RPL5 FLG2 RPL27A XAB2 CAPZB OBI1 MLLT1 HBA1 AGO1 CSE1L MRPL41 ATP5MF KRT19 SLC27A4 SERPINA3 RPP30 EEF1E1 POLR1A HDLBP GEMIN4 PSMC3 SFXN4 MPG KRT14 KRT78 EEF2 KRT77 RPL7A ATAD3A DNAJC21 CSNK2A2 LAS1L LARP1 TOX4 URB1 VIM RPL15 RUVBL2 H3C1 ITGB3BP STAU1 PABPC4L ESYT2 NUCLEOLIN NSUN5 UTP14A ZNF622 FIP1L1 NUDCD3 PPAN ELAVL1 IGF2BP1 EXOSC5 S100A6 LARP4B CRKL SRSF10 POLR2K ENO1 RPN2 MTHFD1L MMGT1 RPL36A RPL31 CST4 HADHB SMARCA5 RCC2 DNAJA3 SBF1 TTC13 RPL19 GRSF1 RPL10A SEMG1 RPL22 AP3D1 DAZAP1 HERC5 CTNND1 ABCE1 HNRNPA2B1 SMN1 CCT4 RPS27 HASPIN ZC3HAV1 TFPI2 MRPS16 FCF1 TENT4B HNRNPA3 SYNCRIP XRN1 CHSY1 PAM16 MRPS23 CNOT3 SLTM BYSL HNRNPL RPL9 MAP7D2 GPAM TLN1 NOM1 HNRNPU HNRNPA1 DDX5 H2AC12 CAPZA1 HSPA8 PATZ1 PATL1 CRNKL1 RSL1D1 PRPF4 EIF4B CPSF1 NMNAT1 DCP1A GLE1 KHDRBS1 HNRNPDL FABP5 TNPO2 SCGB1D2 GSTP1 DDX28 BAG2 HDAC1 RACGAP1 RBM25 IMP3 TFAM PA2G4 RPL32 CCT2 POLDIP3 YTHDF3 SPATS2L RBM4B PKM PWP2 LSM11 HBS1L RPS10 CCNB1 POLR1C TMEM33 UTP18 CNOT9 EWSR1 NUP133 RPL18A ZNF438 FARSA SNRNP200 AKAP1 PNPLA6 CTSA NAP1L1 H2BC26 P4HB CNOT8 UNC45A PCCB CALML5 PSMA2 MRPL23 SMC4 AP3B1 TRMT1L CHLSN YWHAG NTHL1 HNRNPF ZKSCAN8 PSMD4 SRSF7 RBM10 JUP PNN DEDD H4C1 MTPAP PPIL1 SNRNP40 KPNB1 POP1 MAP7D1 ZC3H15 TAF2 STRAP MYO1C SECISBP2 TXN TSR1 ZC3H7A RPS25 TPR IPO4 STAU2 EPRS1 KIFC1 UTP20 GTF3C4 SLC25A11 YWHAQ PIGR EIF2B1 KPLCE RTRAF DNAJB11 TBP EIF3E LYZ RRP8 RPL13 PSMD8 ZG16B CCNT1 DGCR8 KIF2A RALY SMC1A SRPK2 RBM14 RPS24 CFL1 LACRT PRMT1 TOP2A AGTPBP1 RPAP3 DDX24 SERPINB12 RBM5 WDR74 SERBP1 CENPE MAP3K20 KDM7A RFC2 RPL10L SAFB DHRS7B PRKRA CCDC124 ELOC KIF14 NKAPL PHF5A FAU ATP6V1A FAM120A TRA2A ACTB ERCC6 OLA1 EIF4G1 NUP155 HNRNPUL1 CENPQ RFC5 TOP2B TRA2B CLUH MKRN2 PAN2 LBR SAFB2 ADAR DYNLL1 NACA CHERP REXO4 TRMT61A RAB11FIP2 ZNF770 SSB VPS35 POLR2A SRP19 SLC25A13 RPL8 WDR36 IRS4 SLC25A18 EIF2S3 PLRG1 APOD SSBP1 BSG ZNF281 SECISBP2L NOMO3 MRPL2 TAOK2 NOL12 EPB41L5 THAP4 DHX29 PFDN6 JCHAIN ALDH18A1 NSUN2 LCN2 HSPH1 RBM39 PSMB6 PSMC1 SEH1L SEC61B HGH1 CPNE3 DDX54 SSR4 RPS23 RPS16 PSMD3 GIGYF2 U2AF2 MRPS34 MAGT1 EEF1A1 MATR3 CACYBP GNL3 DAP3 RPL14 EIF5A2 CENPU EIF2S2 UBA1 SF3B3 SF3A3 PARP2 EME1 SFN CNOT7 NOP56 LYAR MAP7D3 KIF23 UTP4 DSC1 NOP9 S100A7 RRP15 WDR6 CNOT1 MAGED1 FUBP3 RPLP2 RPS15A AMY1A GEMIN5 ACACB NOB1 IQGAP1 PDIA6 ZC3H11A ANXA2 HNRNPH1 S100A8 CLTC PSMB4 DARS2 RMP64 MCM10 TXLNA ANXA1 KRI1 NFXL1 HSPA1B RPL29 PFDN4 RPL37 TUBB2A EDF1 EIF4G2 CKAP4 PCMT1 RPS14 SURF6 PSMD2 DDRGK1 NOP14 PAICS SGF29 CTR9 SNRPD1 USP36 NUMA1 GSDMA CYC1 EIF3C EIF2B2 CTSD SLX9 UFL1 RPS11 HBB NOL9 SF3A1 RPS19 GOLGA8O RBBP4 SUB1 RPL3 DICER1 ABCF2 NPM3 LLPH GTF3C2 CNOT2 HNRNPA0 CMAS SMARCC1 DNMT1 WDR18 XRCC6 PRPF40A KRT2 MRPL40 RPSA DDX6 NUP93 BCLAF1 AURKA RPL4 SEC61A1 RSBN1 TOP3B STEEP1 MCM7 NOL10 TTC3 FBXO11 DHX8 BOP1 TRMT6 SLC3A2 GRWD1 POLR2L EFTUD2 RBM26 NUFIP1 RBBP6 CSTA EEF1B2 MICOS13 SSR3 TSPYL1 EXOG SPATS2 SLC25A10 EIF3H DDOST YWHAH PRDX2 EIF2S1 CCT8 RPL38 ASCC3 RPL10 MSN RRBP1 C1QBP TECR CAT CNOT10 CDKAL1 PINX1 DPM1 ZRANB2 TMEM131 ELOB POP4 IMPDH2 SF3B6 POP5 VARS1 EIF3A CEP170 RPP38 NEMF TPX2 FBL TMEM214 PHF8 YTHDC2 BMS1 DNAJB6 ERH PURA ZC3H8 SNRPD3 ANKRD17 ZNHIT3 ZNF512B RFC3 SLC25A1 CCT7 HNRNPR LMNB2 AP2A2 EIF3D KAT2A NONO RPS19BP1 KPNA3 AP2M1 DHX9 SMC2 EXOSC9 BPIFA1 ACACA RPL35A RPL7 DDX18 FMR1 MPO HNRNPM PGK1 LARS1 UPF3B LACTB TARDBP DKC1 KTN1 FARSB MAP7 PXMP2 MRPL47 RPL34 ARG1 NUP42 NOL6 CSTB UBAP2L GAPDH NDUFA9 RPS8 EIF5B SAMD4B ACIN1 DDX46 RRP12 SRSF1 RPL12 EXOSC7 SENP3 DTNBP1 SRPK1 KRT10 PABPC1L HSPD1 DDX31 ECD STUB1 HNRNPLL KRR1 RPS29 RPL24 NUFIP2 LSM14B PES1 ALYREF TMEM79 SKIC8 AKAP17A CNOT6L RPP40 GZF1 RPL30 CALM1 MBD3 BLM PC STRBP DHX36 PABPC4
